Gene lists read by software from the paper's tables and supplementary files (Rummagene). Names were converted to human gene symbols, whatever the organism studied; row order is not kept.

Genes (22): EGR2, PLCG2, TAF15, CYB5D1, LOC124904106, FOSB, ZFP36, LENG9, TRNP1, BTBD19, SELENOF, CSRNP1, FRMD8, GON7, NDUFAF5, H4C5, PRH1, PRH1-TAS2R14, PPP1R15A, PTGS2, TNFSF14, SELENOT
Column: msystems.01231-23-s0005.pdf-2-H4C13

Paper: PMC10949514
